Paper: PMC8058375
Source: Rummagene, which extracts columns of genes from supplementary tables. Genes are given as human symbols even where the study used another organism, and not in the table's order.

Column: fcell-09-620248.nxml--Gene
Caption: Collectively, 36 genes were found to be implicated in cancer-associated biological pathways listed in **Table 1**  Gene symbol and expression status of the 36 differentially expressed radiogenes (radioresistant vs. radiosensitive cancer cells)AKT1ATMBAXBBC3BCL2BIRC5BRCA1BRCA2CASP3CCND1CHEK1EGLN1HIF1AJAK1JUNMAP2K1MAP2K2MCL1MSH2NBNNFKB1NFKBIAPARP1PLK1PMAIP1PRKDCPTENRELARNF8SOD2STAT1STAT3TERF2TP53UBE2D3XIAP
Genes (36): AKT1, ATM, BAX, BBC3, BCL2, BIRC5, BRCA1, BRCA2, CASP3, CCND1, CHEK1, EGLN1, HIF1A, JAK1, JUN, MAP2K1, MAP2K2, MCL1, MSH2, NBN, NFKB1, NFKBIA, PARP1, PLK1, PMAIP1, PRKDC, PTEN, RELA, RNF8, SOD2, STAT1, STAT3, TERF2, TP53, UBE2D3, XIAP

Column: Table_3.XLSX-Sheet1-Literature
Caption: radioresistance–related genes is illustrated in Supplementary Figure 1. A list of 175 bio molecules (**Supplementary Table 3**)  List of the merged DEGs from each dataset, literature-derived genes/proteins and common molecules  Click here for additional data file
Genes (157): ABCC4, ABCG2, ACTR2, ACTR3, ADAM9, AKT1, ANXA5, ATF4, ATM, ATR, BANP, BAX, BBC3, BCL2, BCL2L1, BECN1, BIRC5, BMI1, BRCA1, BRCA2, CASP3, CASP9, CCND1, CD44, CD82, CDC27, CFL1, CHEK1, CHEK2, CLDN1, CLU, CTSL, CXCL8, DCX, DNMT3A, EGFR, EGLN1, EIF2A, EIF2AK3, EPHA2, EPHB1, FHIT, FN1, FOXO1, FOXO3, FOXP3, GDF15, GLS2, HAP1, HBP1, HIF1A, HLA-G, HMGB1, HMMR, HSP90AA1, HSP90B1, HSPA5, HSPB1, HSPD1, HTRA2, IDH1, IFNG, IGF1R, ITGB1, JAK1, JUN, KDM5B, KEAP1, LIMS1, MAP2K1, MAP2K2, MARCKS, MCL1, MEPE, MGMT, MMP2, MPI, MRE11, MSH2, NAE1, NANOG, NBN, NCK2, NDUFA13, NEIL2, NFE2L2, NFKB1, NFKBIA, NQO1, NTSR1, PARP1, PFN1, PIK3CA, PIM3, PLD2, PLK1, PMAIP1, POU5F1, PRKCE, PRKDC, PROM1, PRRX1, PTEN, PTPN6, RAB40B, RAC1, RAD51, REG1A, REG4, RELA, RELB, RNF2, RNF8, ROCK1, RSPO1, SENP1, SERPINE1, SHC1, SHH, SIRT1, SLC67A1, SNAI1, SNAI2, SOD1, SOD2, SPARC, SPP1, SRC, STAT1, STAT3, SUB1, TBXT, TERF1, TERF2, TFF3, TG, TGFA, TGFB1, TGFBR2, THBS1, TJP1, TLR1, TNF, TP53, TP53INP1, TP63, TPP1, UBE2D3, USP9X, VEGFA, VIM, WASF1, WNT2B, WRAP53, XIAP, XRCC3, YWHAZ

Column: Table_3.XLSX-Sheet1-HTP_Literature
Genes (88): ABCG2, ACTR2, ACTR3, ADAM9, AKT1, ANXA5, ATM, BANP, BAX, BBC3, BCL2, BECN1, BIRC5, BRCA1, BRCA2, CASP3, CCND1, CD44, CD82, CDC27, CHEK1, CLU, CTSL, EGLN1, EIF2A, EIF2AK3, EPHA2, GDF15, HBP1, HIF1A, HMMR, HSP90AA1, HSP90B1, HSPA5, HSPD1, IDH1, JAK1, JUN, KDM5B, KEAP1, LIMS1, MAP2K1, MAP2K2, MARCKS, MCL1, MEPE, MMP2, MPI, MSH2, NBN, NCK2, NFE2L2, NFKB1, NFKBIA, NQO1, NTSR1, PARP1, PFN1, PIM3, PLK1, PMAIP1, PRKDC, PTEN, RELA, RNF2, RNF8, ROCK1, SENP1, SLC67A1, SNAI2, SOD1, SOD2, STAT1, STAT3, SUB1, TERF1, TERF2, TFF3, THBS1, TP53, TP53INP1, TPP1, UBE2D3, USP9X, VIM, WASF1, XIAP, YWHAZ

Column: Table_2.XLSX-DEGs_per_dataset-GSE97543_Total
Caption: (Figure 2) for each dataset is 6372 (GSE120798), 782 (GSE13280), and 541 (GSE97543), respectively (**Supplementary Table 2**)  List of the differentially expressed genes (DEGs) of each of the three transcriptome datasets and the DEGs common among datasets. Log2FC of radioresistant vs. radiosensitive differentially expressed genes in GSE120798 (breast cancer) cell lines; cut-off |log2FC≥2|  Click here for additional data file
Genes (467): AARS2, ABCB8, ABHD15, ABLIM2, ACACA, ACER3, ACP1, ACP3, ADAM28, ADAMTS13, ADCY4, ADCY9, ADRB3, AGPAT3, AIRE, AK8, ALDH3A2, AMBN, ANKRD16, ANKRD39, APOO, APPL1, ARCN1, ARHGAP22, ARHGAP24, ARHGAP32, ARHGAP4, ARHGEF19, ARHGEF35, ARHGEF5, ARL3, ARPC3, ARSK, ATG9B, ATP7A, BAG2, BCR, BEND7, BMPER, BMPR2, BOP1, BORA, BPIFB2, BTN2A2, BUB3, C2CD4C, C2CD4D, C8A, CA1, CABIN1, CAD, CBFB, CBL, CBX1, CBX7, CCAR1, CCDC51, CCDC88A, CCL14, CCNE1, CCP110, CCT6A, CD19, CD36, CD4, CDC20, CDC42EP3, CDHR2, CDK6, CDR2L, CEACAM19, CELSR3, CENPI, CEP350, CGGBP1, CHRFAM7A, CHRNA5, CHRNA6, CHST13, CIDEB, CIRSR, CKS1B, CKS2, CLEC18B, CNFN, CNOT7, CORO2B, CRIP1, CSAG3, CSN1S1, CSPG5, CSTF3, CTPS1, CTSB, CTSL, CTU2, CYP1B1, DAPL1, DDAH2, DDRGK1, DDX28, DDX47, DENND1A, DENND1B, DERA, DFFA, DKC1, DPEP2, DPH2, DPRX, DTD1, DTYMK, DUS1L, DVL1, DYNC1LI2, ECEL1, ECHDC1, EDIL3, EED, EEF2K, EIF4EBP1, ELF1, ENDOV, ENTPD1, ERLIN1, ERP27, ESPN, ESRP2, EVI5L, EXOC6, EYA3, FAM135A, FAM13A, FANCC, FANCE, FANCM, FAT1, FBXO32, FBXO5, FCHSD2, FFAR2, FGF7, FHL1, FMN1, FNDC4, FOXD1, FOXH1, FSCN2, GALE, GALNT18, GANAB, GAPT, GBP2, GCSH, GDE1, GFUS, GGT1, GGTLC2, GHRHR, GINS3, GIT1, GJB5, GNA15, GNL3L, GOLGB1, GP9, GPAA1, GPN3, GPR119, GPR31, GPR88, GRIK2, GRIK5, GRIN3A, GSR, GTF3C6, H2AX, HDAC2, HECW2, HHLA2, HLA-C, HMGN3, HNRNPD, HSD3B1, HSPB2, HTATSF1, HTRA1, IAPP, ICAM4, ICOS, ICOSLG, IER3, IFT20, IGSF8, IL7R, INCENP, INHA, IQCH, IRAK1, ITGB3, ITLN1, ITM2B, ITPRID1, JADE1, JAG2, JPT1, KBTBD13, KCNQ3, KCTD4, KCTD6, KCTD7, KNCN, LCE2A, LEFTY1, LGALS9, LIMCH1, LIPH, LOXL3, LRRC37A3, LRRC45, LSM5, LSM6, LTB4R2, LYSMD4, LYZL1, MAGEA6, MAGOHB, MAPK13, MCTP1, MDC1, MDGA1, MEST, METAP2, MIA3, MMEL1, MPI, MPV17, MRPL19, MRPL24, MRPL47, MRPL50, MSH2, MSH6, MSI2, MSRB3, MYCBP, MYO9A, N4BP1, N4BP2L1, NADK, NCAPG, NCEH1, NCF4, NCOR1, NELFB, NF2, NOC3L, NOLC1, NPY, NSA2, NTN4, NUCLEOLIN, NUDT11, NUP35, NXN, NYNRIN, ODC1, ODF2, ONECUT2, OR10A4, OR10J5, OR10P1, OR1L3, OR1S1, OR2A2, OR2M7, OR4X2, OR5H1, OR5L2, OR8B3, PABPC4, PAG1, PAICS, PAPPA, PAQR5, PCDH19, PCDHB16, PCP2, PDCD2L, PFKFB3, PGM2, PHF19, PHF21A, PIR, PKIA, PKLR, PLA2G12B, PLCH2, PLEKHA2, PLPPR2, PLSCR3, PNPT1, POLD3, POLE3, POLR1G, POLR2H, POLR3H, POU4F2, POU6F1, PPAT, PPIF, PPIL1, PPM1F, PPP1CB, PPP1R36, PRDM13, PRKN, PRPF38A, PRR22, PRR5L, PRRT2, PRSS33, PSMD1, PSMD12, PSMD14, PSMD2, PYDC1, PYM1, RAB14, RAD18, RAVER1, RBM38, RBMS2, RBPMS, REPS2, RMI1, RNF150, RNF212, RPS23, RTBDN, RTKN2, S100PBP, SAE1, SAMD1, SAP30, SCAMP1, SCLY, SCO1, SCUBE1, SDHAF3, SEMA3D, SERINC4, SERPINA6, SFPQ, SH2D4A, SH3TC2, SHISA4, SHPK, SIGLEC6, SKP1, SLC19A1, SLC22A8, SLC25A15, SLC25A19, SLC25A33, SLC25A47, SLC27A4, SLC2A5, SLC2A9, SLC34A3, SLC35D1, SLC38A1, SLC39A8, SLC43A3, SLC5A11, SLC5A6, SLC6A15, SLC6A17, SLC8A2, SLCO4A1, SLCO5A1, SLITRK5, SNRPD1, SNX22, SOX3, SP9, SPHKAP, SPRYD4, SPSB4, SRM, SRPK1, SSTR3, SSTR4, ST13, ST6GALNAC4, STAT5A, SUB1, SULF1, TAAR8, TANGO6, TAS2R50, TCEAL6, TCOF1, TENM4, TESPA1, THBS3, THOC7, TIGD2, TIGD6, TIPIN, TLCD3B, TM7SF3, TMCC3, TMEM150A, TMEM179, TMEM62, TMEM95, TNFRSF8, TOMM20L, TOMM34, TOMM5, TP53BP1, TRIM34, TRIM69, TRPM5, TSPAN3, TSPOAP1, TTC21A, TTYH1, TUBG1, TUBGCP2, TUBGCP6, UBE2S, UBE3A, UBQLN2, UBQLN4, UBR7, UBXN8, UCK2, UFC1, UMPS, UNC5A, USP1, USP19, VAMP2, VPS53, WDR5, WDR77, WRAP73, XYLT1, YIPF3, YPEL2, YPEL4, ZBTB25, ZFYVE28, ZMIZ1, ZMYND12, ZNF136, ZNF17, ZNF224, ZNF254, ZNF286A, ZNF491, ZNF665, ZNF710, ZNF99, ZSWIM6

Column: Table_2.XLSX-DEGs_per_dataset-GSE13280_Total
Genes (755): AASS, ABCB1, ABCB4, ABCC5, ABCG2, ACAD8, ACOT11, ACTB, ACTC1, ACTR10, ACTR3, ADAM15, ADAM9, ADAT1, ADCY9, ADD1, ADORA2A, AHCYL1, AK6, AKAP12, AKAP8, AKR1D1, AKT3, ALDH3A1, ALOXE3, AMD1, ANKMY1, ANKRD28, ANXA2, ANXA7, AP1G1, AP3M2, APBB3, APOOL, AQR, ARFGAP3, ARHGAP12, ARHGAP29, ARIH2, ARL1, ARL8B, ARMCX2, ARMCX3, ARNT, ART4, ASAP1, ASNS, ASRGL1, ASTN1, ASXL2, ATF2, ATF5, ATG3, ATP1A2, ATP2C2, ATP5PF, ATP6V1B2, ATP6V1E1, ATP6V1H, ATRN, AVPR1B, AZIN1, B2M, B3GALT2, B3GALT4, B3GALT5, B3GAT1, B4GALT5, BAAT, BASP1, BAX, BCAT1, BCAT2, BET1, BHLHE40, BIRC3, BLTP3B, BLVRA, BORCS8, BPHL, BPNT2, BPY2, BRWD1, BTAF1, BTF3, C1QTNF1, C6, CAB39, CACNG3, CAMK1D, CAMK2A, CAMLG, CAP1, CAPN2, CAPZA1, CASKIN2, CASP2, CCDC47, CCK, CCNC, CCNI, CCT4, CCT6A, CCT8, CCT8L2, CD300A, CD44, CD48, CD69, CDK5, CDKL1, CDV3, CDX4, CEACAM4, CEBPB, CEBPZ, CEMIP, CENPM, CHAF1B, CHST5, CIAO1, CLASRP, CLDN3, CLDN8, CLN6, CLTA, CLUL1, CMPK1, CNNM3, CNOT1, COA3, COL10A1, COL5A1, COLQ, COMMD4, COPB1, COPS2, CRELD1, CRTAC1, CRY1, CSDE1, CSGALNACT2, CSN1S1, CST7, CTBP2, CTNNA1, CTNND1, CTSG, CTSZ, CUL1, CUL2, CX3CR1, CXCR1, CYLD, CYP20A1, CYP2A13, CYP2W1, CYP51A1, CYRIA, CYRIB, DCAF6, DCC, DCPS, DDIT4, DDX23, DDX47, DDX5, DEGS1, DERL1, DERL2, DGCR2, DHDDS, DIMT1, DIO1, DIO3, DMWD, DNAJC2, DNM1L, DNM3, DOC2B, DOCK4, DOCK6, DPP6, DRG1, DSE, DUSP8, DYNLT1, E2F8, ECD, EEF1A1, EEF1G, EEF2, EHF, EIF1AX, EIF3A, EIF3E, EIF3J, EIF3K, EIF4A2, ELOC, EMC7, EMP1, ENGASE, ENPP4, EPB41, EPHB4, EPM2A, ERAP2, ERC1, ESR1, ETF1, ETNK1, ETNPPL, ETV4, EVI5, EYA4, EZR, F12, F2RL2, F9, FABP1, FAM117A, FAM184A, FAM222B, FAT4, FAU, FBXO11, FCGR2C, FCGR3B, FDX1, FEM1C, FEZ2, FGF4, FKRP, FTH1, FZD1, FZD6, FZD8, GALE, GALK2, GALNT3, GATC, GATD3, GBA1, GBE1, GBP2, GC, GCHFR, GCNT3, GDE1, GEMIN2, GGCX, GGNBP2, GHRHR, GIMAP4, GLT8D2, GNA11, GNAI1, GNG7, GNL2, GNLY, GOLGA1, GOLGA7, GOLT1B, GOT1, GPR107, GPR157, GPR161, GPR68, GRAMD1C, GRB10, GSDMB, GTF2A2, H1-3, H2BC12, H3C11, HAMP, HBE1, HEMK2, HEXB, HGFAC, HIF1A, HMGN1, HNRNPA2B1, HNRNPD, HOXD11, HPCAL4, HPX, HS1BP3, HS2ST1, HSD17B12, HSD17B3, HSPG2, HYAL3, IBTK, IDS, IFT122, IGSF1, IKZF2, INF2, INTS6, INTS7, IPO5, IPO7, IQCE, IRAK1, IRF8, IST1, KANK2, KCMF1, KCNA10, KCNA4, KCND2, KCNIP2, KCNK10, KDM2A, KHDRBS1, KIF1B, KIF2A, KIF5B, KIR2DL2, KLF10, KLHL20, KLRB1, KPNA2, KPNA4, KPNB1, KRT1, LACTB2, LAMC2, LAMP5, LAPTM4A, LBX1, LDHA, LILRB3, LINS1, LITAF, LMO1, LRBA, LRPPRC, LRRC59, LRRFIP2, LRRN3, LSM14A, LUZP2, LYPLA1, MAGEA1, MAGEB1, MAGED4B, MALT1, MAML1, MAP3K20, MAPK9, MAPT, MARCHF5, MATR3, MBD2, MCFD2, MED13, MED24, MED8, MEPE, MFSD12, MMP1, MMP10, MMP16, MMP2, MMP27, MMS19, MOB1A, MOCOS, MORF4L1, MORF4L2, MORN1, MPIG6B, MPP2, MROH9, MS4A2, MSC, MSR1, MSRA, MTCH1, MTDH, MTHFD2, MTMR6, MTREX, MUC13, MUC3B, MYH10, MYL6, MYO1A, MYO1C, MYO1E, MYO9A, MYOZ3, NAA50, NAB1, NACA, NACAD, NAP1L1, NASP, NCR2, NDST1, NETO2, NEUROD1, NIN, NIPBL, NOL7, NOP53, NOTCH2, NOTCH2NLA, NPC1, NPM1, NPTN, NPVF, NR3C1, NR4A3, NRDC, NRIP1, NRP1, NSG2, NT5E, NTRK1, NTSR1, NUCLEOLIN, NUMB, ONECUT2, OPCML, OPHN1, OSBPL8, OSBPL9, OVOL3, PABPC1, PABPC3, PACSIN2, PADI1, PALLD, PAPPA, PARD6A, PARP3, PDCD10, PDCD4, PDE10A, PDE4DIP, PDP1, PDS5A, PDZD8, PFKFB3, PGGHG, PHB2, PHC3, PHEX, PIK3CG, PIKFYVE, PJA2, PLAAT4, PLAC8, PLEKHB1, PLXDC2, PLXND1, PMVK, PNLIP, POLR2D, POLR3D, POLR3G, POMT2, PPFIBP1, PPIL2, PPP1CB, PPP1R9A, PPP2CA, PPP2R2A, PPP6C, PPY, PRB3, PRDM12, PRDX6, PRG3, PRKAR1A, PRKAR2A, PRLH, PRLR, PRNP, PRTN3, PSG4, PSMD1, PTBP3, PTGES3, PTGFR, PTTG1IP, PTX3, PVRIG, QPCTL, QTRT2, RAB2A, RAB7A, RAB9A, RABGGTA, RABL6, RALGPS2, RANBP9, RAP1B, RASAL2, RASGRP2, RASL11B, RB1CC1, RBBP8, RBKS, RBM12, RBM22, RBM4B, RBMXL2, RC3H2, RDX, REEP2, REEP5, RER1, RHEB, RHOA, RIN2, RMC1, RNF11, RNMT, ROCK1, ROS1, RPA4, RPGR, RPL10L, RPL13, RPL15, RPL19, RPL21, RPL22, RPL30, RPL31, RPL32, RPL37, RPL39, RPL7, RPL9, RPLP1, RPS12, RPS13, RPS18, RPS20, RPS23, RPS24, RPS29, RPS4X, RPS6, RPS7, RPS8, RSL24D1, RTN4, S100A13, S100B, SACS, SAP30BP, SAP30L, SCARA3, SDHC, SEC11A, SEC22B, SEC24A, SEC61A2, SEC61B, SEMA5A, SERBP1, SERP1, SERPINB8, SETD3, SETD6, SF3A3, SFTPB, SFXN3, SH3BP5, SH3GLB1, SHC3, SHOC2, SIRPA, SIRPB1, SKIL, SKP1, SLC1A3, SLC1A7, SLC25A3, SLC25A38, SLC26A2, SLC2A2, SLC35G2, SLC38A2, SLC38A7, SLC39A8, SLC45A2, SLC67A1, SLC7A6, SLCO5A1, SMIM2, SMNDC1, SMURF2, SNCG, SNRPN, SNW1, SNX16, SOAT2, SOCS3, SOCS6, SOD2, SON, SOWAHC, SPAG5, SPART, SPDEF, SPINT3, SPOCK2, SPRR3, SRBD1, SREK1, SSPN, ST3GAL6, ST7, STAG2, STAU1, STK16, STK3, STRAP, STUB1, STX12, STX18, SUCLG1, SYNE2, SYT11, TAAR5, TAF1D, TAF2, TAPT1, TARS1, TBX3, TBX4, TCF7, TCN2, TDP1, TEKT2, TEX11, TFAP4, TFF3, TGFB1I1, TGFBR1, TGM2, TIMM8A, TLK2, TLR3, TM9SF3, TMED10, TMED5, TMED7, TMEM120B, TMEM127, TMEM165, TMEM204, TMEM212, TMX2, TNFRSF11B, TNFRSF25, TNIP1, TNIP3, TNNC2, TNPO1, TOE1, TOMM20, TOR1AIP2, TP53TG3, TPT1, TRANK1, TRAPPC10, TRAPPC6A, TRIM36, TRIM39, TRIM62, TRIM66, TRIM8, TRIP12, TRPC5, TSPAN3, TSPAN5, TTC22, TTC33, TTLL7, TUBA3C, TUBB2B, TUG1, TYW2, U2SURP, UBC, UBE2B, UBE2D2, UBE2D3, UBE2E1, UBE2K, UBL3, UBXN1, UBXN7, UFM1, URB2, USP16, USP21, USP36, USP46, USP5, UTP11, VAMP7, VDAC2, VDR, VGF, VIM, VMP1, VPS13D, VPS26A, VPS37C, VPS4A, VPS52, VWA7, WASHC5, WBP11, WDR41, WEE1, WNT10B, WTAP, XBP1, XRCC5, YARS1, YIPF6, YPEL5, YTHDF2, YTHDF3, YWHAQ, ZBED2, ZBTB18, ZDHHC7, ZFAND1, ZFAND5, ZFHX2, ZFYVE9, ZIC4, ZNF16, ZNF211, ZNF235, ZNF432, ZNF440, ZNF516, ZNF544, ZNF587, ZNF587B, ZNF652, ZNF692

Column: Table_2.XLSX-DEGs_per_dataset-GSE13280_GSE97543
Genes (22): ADCY9, CCT6A, CSN1S1, DDX47, GALE, GBP2, GDE1, GHRHR, HNRNPD, IRAK1, MYO9A, NUCLEOLIN, ONECUT2, PAPPA, PFKFB3, PPP1CB, PSMD1, RPS23, SKP1, SLC39A8, SLCO5A1, TSPAN3

Column: Table_2.XLSX-DEGs_per_dataset-GSE13280_GSE120798
Genes (330): ABCC5, ABCG2, ACAD8, ACTB, ADAM9, ADAT1, ADCY9, AKAP8, ANXA2, ANXA7, AP1G1, AP3M2, AQR, ARFGAP3, ARHGAP12, ARHGAP29, ARL1, ARNT, ASAP1, ASRGL1, ASXL2, ATF5, ATP5PF, ATP6V1B2, ATP6V1E1, AZIN1, B4GALT5, BASP1, BAX, BCAT2, BET1, BLTP3B, BORCS8, BPNT2, BTF3, CAMLG, CAP1, CAPN2, CASKIN2, CASP2, CCDC47, CCNC, CCNI, CCT4, CCT6A, CCT8, CD44, CDK5, CEBPB, CEBPZ, CENPM, CIAO1, CLDN3, CNNM3, COA3, COMMD4, COPB1, CSDE1, CTNNA1, CUL2, CYP51A1, CYRIB, DDIT4, DDX23, DDX5, DEGS1, DERL1, DERL2, DGCR2, DIMT1, DNAJC2, DNM1L, DRG1, DSE, DYNLT1, EEF1A1, EEF2, EHF, EIF1AX, EIF3A, EIF3K, ELOC, EMC7, ENPP4, EPB41, EPHB4, ERC1, ETF1, ETNK1, EZR, F12, FAU, FDX1, FEZ2, FKRP, FTH1, FZD6, GALE, GALK2, GALNT3, GATC, GBA1, GBE1, GDE1, GEMIN2, GGCX, GNL2, GOT1, GPR107, GPR157, GRB10, HEXB, HIF1A, HMGN1, HNRNPD, HS1BP3, HS2ST1, IBTK, IFT122, INF2, INTS7, IPO5, IPO7, IQCE, IRAK1, IST1, KANK2, KIF2A, KIF5B, KLF10, KLHL20, KPNA2, KPNB1, LAPTM4A, LDHA, LITAF, LRPPRC, LRRC59, LYPLA1, MALT1, MAML1, MAP3K20, MAPK9, MAPT, MARCHF5, MBD2, MCFD2, MED8, MMP1, MMP16, MMS19, MOB1A, MOCOS, MORF4L1, MORF4L2, MSRA, MTCH1, MTDH, MTHFD2, MTMR6, MTREX, MYH10, MYL6, MYO1C, MYO9A, NAA50, NDST1, NIPBL, NOL7, NOP53, NPC1, NPM1, NR3C1, NRDC, NRIP1, NRP1, NUCLEOLIN, NUMB, OSBPL8, PABPC3, PACSIN2, PARD6A, PDCD4, PDE4DIP, PDP1, PDZD8, PHB2, PJA2, PLXND1, PMVK, POLR3D, PPIL2, PPP1CB, PPP2CA, PRDX6, PRKAR1A, PRKAR2A, PTBP3, PTGES3, PTTG1IP, QTRT2, RAB9A, RABGGTA, RABL6, RASAL2, RBBP8, RBM22, RBM4B, RC3H2, REEP5, RER1, RHOA, RMC1, RNF11, RNMT, RPL13, RPL15, RPL19, RPL21, RPL22, RPL30, RPL31, RPL32, RPL37, RPL39, RPL7, RPL9, RPLP1, RPS12, RPS13, RPS18, RPS20, RPS23, RPS24, RPS29, RPS4X, RPS6, RPS7, RPS8, RSL24D1, S100A13, SACS, SAP30BP, SDHC, SEC11A, SEC22B, SEC24A, SEC61B, SERP1, SETD3, SF3A3, SIRPA, SKP1, SLC25A3, SLC25A38, SLC26A2, SLC38A2, SLC38A7, SLC39A8, SLC7A6, SMURF2, SNW1, SNX16, SOD2, SOWAHC, SPAG5, SPDEF, SRBD1, SREK1, ST7, STAU1, STK3, STX12, SUCLG1, SYNE2, TAF1D, TAF2, TAPT1, TARS1, TFF3, TGFBR1, TIMM8A, TLK2, TM9SF3, TMED10, TMED5, TMEM120B, TMEM127, TMEM165, TMX2, TNIP1, TNPO1, TOMM20, TOR1AIP2, TPT1, TRAPPC10, TRAPPC6A, TRIP12, TSPAN3, TSPAN5, TTC33, TUBB2B, UBC, UBE2B, UBXN1, UFM1, URB2, USP16, USP46, UTP11, VAMP7, VDAC2, VDR, VIM, VPS37C, VPS4A, WASHC5, WBP11, WDR41, WEE1, XBP1, XRCC5, YARS1, YPEL5, ZBTB18, ZFAND1, ZFAND5, ZNF16, ZNF587, ZNF652

Column: Table_2.XLSX-DEGs_per_dataset-GSE97543_GSE120798
Genes (165): AARS2, ABHD15, ACACA, ACER3, ADCY9, AGPAT3, ALDH3A2, ANKRD39, APPL1, ARHGEF5, ARL3, ARPC3, ARSK, BAG2, BEND7, BOP1, CBL, CBX1, CCDC51, CCP110, CCT6A, CDC20, CDR2L, CEP350, CGGBP1, CIRSR, CKS2, CNOT7, CRIP1, CTSB, CYP1B1, DDAH2, DDRGK1, DENND1A, DENND1B, DFFA, DKC1, DPH2, DTYMK, DVL1, DYNC1LI2, ECHDC1, ENDOV, ERLIN1, EVI5L, EXOC6, EYA3, FANCC, FANCE, FAT1, FBXO32, FBXO5, FMN1, FOXD1, GALE, GANAB, GDE1, GFUS, GINS3, GIT1, GNL3L, GOLGB1, GSR, GTF3C6, H2AX, HNRNPD, HTATSF1, IER3, IGSF8, IRAK1, KCTD7, LIPH, LSM5, MAGOHB, MDC1, MIA3, MPI, MPV17, MRPL19, MRPL24, MRPL47, MRPL50, MSH2, MSI2, MYO9A, NADK, NCAPG, NOLC1, NSA2, NUCLEOLIN, NUP35, ODC1, ODF2, PABPC4, PGM2, PHF19, PHF21A, PIR, PKIA, PLSCR3, PNPT1, POLE3, POLR2H, POLR3H, PPAT, PPIF, PPIL1, PPM1F, PPP1CB, PRPF38A, PSMD12, PSMD2, RAB14, RAD18, RBPMS, RMI1, RPS23, RTKN2, SAMD1, SAP30, SCLY, SFPQ, SH2D4A, SHISA4, SKP1, SLC25A15, SLC27A4, SLC35D1, SLC38A1, SLC39A8, SLC43A3, SLC5A6, SLCO4A1, SNRPD1, SOX3, SPRYD4, SRM, SRPK1, ST6GALNAC4, TCOF1, THOC7, TM7SF3, TMEM62, TOMM34, TOMM5, TP53BP1, TSPAN3, TUBG1, TUBGCP2, UBE2S, UBQLN2, UBQLN4, UBR7, UMPS, USP1, USP19, VAMP2, VPS53, WDR5, WRAP73, YIPF3, YPEL2, ZBTB25, ZNF286A, ZSWIM6

Column: Table_2.XLSX-DEGs_per_dataset-GSE13280_GSE97543_GSE120798
Genes (13): ADCY9, CCT6A, GALE, GDE1, HNRNPD, IRAK1, MYO9A, NUCLEOLIN, PPP1CB, RPS23, SKP1, SLC39A8, TSPAN3

Column: Table_2.XLSX-Breast_Cancer_DE_Radiogenes-Gene
Genes (35): AKT1, ATM, BAX, BBC3, BCL2, BIRC5, BRCA1, BRCA2, CASP3, CCND1, CHEK1, EGLN1, HIF1A, JAK1, JUN, MAP2K1, MAP2K2, MCL1, MSH2, NBN, NFKB1, NFKBIA, PARP1, PLK1, PMAIP1, PRKDC, PTEN, RELA, RNF8, SOD2, STAT1, STAT3, TERF2, TP53, XIAP
